Gene lists read by software from the paper's tables and supplementary files (Rummagene). Names were converted to human gene symbols, whatever the organism studied; row order is not kept.

Genes (7): SIRT5, SIRT4, SIRT7, SIRT6, SIRT3, SIRT1, SIRT2
Column: ijbsv20p3219.nxml-Table_2-Sirtuin; ijbsv20p3219.nxml-Table_3-Sirtuin

Paper: PMC11186354
